Gene lists read by software from the paper's tables and supplementary files (Rummagene). Names were converted to human gene symbols, whatever the organism studied; row order is not kept.

Genes (33): DET1, ADAMTS5, NANP, REP15, NUP88, RPAIN, H2BC1, H2AC1, SLC35F5, SLC17A4, HNRNPC, LST1, KLHL42, HIF3A, LAMA2, CCR6, LTB, MANSC4, LRRC53, ZNRF4, NINL, FIBIN, TLX1, MRPS35, NCR3, ZNF337, FRRS1, PDLIM2, ADRB2, NOTCH3, RPH3A, PARD3, RABEP1
Column: 41398_2020_1035_MOESM7_ESM.docx-2-Gene; 41398_2020_1035_MOESM7_ESM.docx-2-SYMBOL
Caption: derived from AES are described in Table 1 with additional details in Supplementary Table **S1**  Supplementary Tables

Genes (15): FSCN2, FBXO32, PHF14, SHB, CERS3, OR9A2, LRRTM1, SOX2, FCHSD2, ANKRD30A, ZNF529, TRIM25, BCL2L1, TPX2, MYLK2
Column: 41398_2020_1035_MOESM7_ESM.docx-3-Gene; 41398_2020_1035_MOESM7_ESM.docx-3-SYMBOL
Caption: derived from AES are described in Table 1 with additional details in Supplementary Table **S1**  Supplementary Tables

Paper: PMC7589471
